Paper: PMC6155108
Source: Rummagene, which extracts columns of genes from supplementary tables. Genes are given as human symbols even where the study used another organism, and not in the table's order.

Column: 41598_2018_31170_MOESM2_ESM.xlsx-mtDNA_mutation-Gene
Caption: Supplementary table 1
Genes (13): MT-CO1 MT-ATP6 MT-ND2 MT-ATP8 MT-CYB MT-ND6 MT-ND5 MT-CO2 MT-ND4 MT-ND1 MT-CO3 MT-ND3 MT-ND4L

Column: 41598_2018_31170_MOESM3_ESM.xlsx-DEGs-WM_melanoma_cell_lines-Gene; 41598_2018_31170_MOESM3_ESM.xlsx-DEGs-WM_melanoma_cell_lines-Ensembl_ID
Caption: Supplementary table 2
Genes (274): PDE7B LPAR6 FABP7 ANTXR2 LIMCH1 CEP152 SCG2 DZIP1 ROPN1B PRMT3 C3orf70 ABCD2 UNC13B ITGB8 STEAP2 OLIG2 ZNF229 GNG11 RGS10 BACE2 COL12A1 MFAP4 GRAMD1B KCNA2 MLLT3 COL1A1 SLFN12 IL16 CYTIP GAS1 EMB ZNF718 F2RL1 GPCPD1 KYNU MPPED2 ARL4C RGL1 LTBP1 GTF3A TRANK1 GRIN2A VEGFA SLPI ALDH7A1 DCN CDK15 MUSK CELF2 PIR SAMHD1 CHN1 HECW2 SMARCA1 IGFBP4 SORBS1 AKR1E2 CRYAB KLHL9 ABTB3 MIPEP GXYLT2 CPN1 C3orf80 NCAM2 TRIM2 OSBPL10 SHROOM4 GSPT2 HACD4 ARRDC3 MGST2 ARSJ POLR2F EDNRB ADAMTS6 PTPRO INPP5F THBS1 SCARA5 SLC46A3 POLR1D RDH10 MAOA MAGEA12 ST3GAL4 ANGPT1 NDN ZDHHC2 IL4R OSMR PID1 VEGFC AOX1 ACSS1 PCDH18 SGCD COL5A1 FOCAD S100B CCN4 FMNL2 FCGR2B ATP8B4 SGCB ANKRD18B AMIGO2 CITED1 CNKSR2 EDIL3 PGAP4 CFH BEX1 PTGES DMBT1 ATP10B RAB31 E2F7 CYB561A3 NR2F1 KRTAP1-5 ADPRH ZNF606 GDF6 RXRG CXCL1 RCN3 DIP2C GALNT14 TM4SF1 LEF1 ZNF141 NRCAM BCL2A1 ERBB3 CD33 BDKRB2 ADGRG1 PI15 AKAP1 SORBS2 SUCNR1 RNF130 PLEKHB1 ME1 COLEC12 RASEF DOCK11 WNT5B PTGS2 RLBP1 CLEC2B CRIM1 RIMKLB PLP1 LOX USP44 PARP12 PLCH1 TDO2 ARHGEF9 HOXA1 ZNF287 CSMD1 CSPG4 SPP1 MGLL SLITRK5 CHRM3 KCNG1 SHTN1 ST6GAL1 PYGL AFF3 ELL2 HSPB3 H2AC8 RFTN2 LRCH1 PHGDH DYNLT3 BCL2 RASGEF1C ZNF582 TNFRSF19 PTGER3 ZNF853 DPYSL3 TSPAN9 ZNF607 HHIPL2 H4C13 ZNF385D IRX1 H3C11 SNX7 PDGFRB THBD C10orf90 RAB3B KIAA1549L CDH6 FGFR2 SCG5 FAM89A KANK1 PAPSS2 HNMT AIFM2 PTPRZ1 ZNF583 SEMA3A PRSS35 NALF1 CDH19 SIPA1L1 FLRT2 P2RY1 PHLDB2 VLDLR MYH13 ARHGAP31 CHST11 PLEKHG1 PDE5A RAP1GAP2 ZNF704 SEMA3D EMX2 ABCG2 SERPINA3 MCAM SERPINE1 CD200 HLA-C CXCL10 LDLRAD3 SLC8A1 PCDH17 ARHGEF37 SFXN4 OTULINL EXTL1 STC2 KCTD15 ST6GALNAC5 LMCD1 VGLL3 ZNF521 CSAG1 FUCA1 GBP1 SLC35G2 COL11A1 COL3A1 GPR176 TRIM51 F3 ARHGEF10L AIF1L AP1S2 TRIM9 LARGE1 IGSF1 ADAMTS5 TPRG1 GNAZ SMURF2 ALCAM APOD MIA TIPE3 SLC13A3 CEACAM19

Column: 41598_2018_31170_MOESM3_ESM.xlsx-DEGs-TCGA-Gene
Caption: Supplementary table 2
Genes (632): SERPINA1 SMC2 ZNF575 DEPDC1B CSPP1 CTSD MAGI3 COX4I2 KCNK2 ZNF566 MBNL3 USP45 PTGDS MGAT5B ORC6 ASPM MLLT3 BARD1 B3GALT1 KIF14 EXO1 UPP1 GBA1 UHRF2 CIP2A PLGRKT CEBPA PPEF1 KIF15 ITGA11 HTR2B NRP1 DCBLD2 AQP1 WIPI1 KIF20B LMF1 CEP135 SCARB1 DHRS3 CSTB CDC14A MIA HOXD13 FAM111B NET1 GPX1 RAB11FIP4 DDX60 MTF2 ADM MARCHF2 CACNA1H TANGO2 OSGIN1 ATF1 PUM3 GCHFR ZNF107 TNNI3 HERC6 CFAP61 CTSA SH3TC1 PTPRH EMILIN2 RAD51AP1 MAPK8IP2 LRFN3 GJC3 GSN LRRC75A SCUBE2 DCT TEKTIP1 XG MRC2 SKA3 KCNAB2 AQP3 DPP7 RHBDD2 GPC3 NMRK2 RFC3 PEAK3 FNDC10 KIAA1586 KCNIP3 UPK1A ESM1 NCAPG MAP1LC3A SLC6A12 MCM8 STEAP1 CDK5 ASB11 CENPK MATK IPMK DNMT3B EYA2 SASS6 CEP55 XRCC2 CADM3 CEP85L CLSPN CEP76 NICOL1 DEPDC1 ANPEP GADD45G LTN1 CFH OTUD6B MELK C3orf18 FAM76B KIAA1958 MTAP GAS6 KIF1A ZC3H12C FABP3 PIGZ SSR4 PCYT2 ZDHHC2 SFR1 LRRC40 HAUS6 SINHCAF CDK1 IFITM10 KCNQ5 SLC7A4 CHORDC1 CCN2 MGMT DNAJA4 KCNMB4 UNC13D CCP110 FNDC4 VMO1 PSCA TAF4B SLC67A1 DGKH DNA2 SLC46A3 PRKCZ SHISA2 SLC1A4 NRIP1 NNMT S100A2 POLE2 RNF138 ALDH3B2 CYP7B1 SPP1 HMGA2 AGAP3 L2HGDH MAG BBLN NOC3L TBC1D31 MAP6 CA11 NPR1 PCDH7 LRRCC1 SPON2 LTBP1 HDIP1 HMOX1 N4BP2 FAM20C PPAT CHEK1 AGPAT2 FST G6PD SRPK1 CDC25C ZNF680 MAPK8 CCNO NEIL3 SUV39H2 LCOR TNNI2 ARID5A SLC37A2 SLC27A3 PTCRA NECTIN3 SLC15A3 ALKBH8 PRAM1 KITLG KIF18A ARL5B ADTRP CARD19 PLK4 JAK2 AP1S2 ABHD4 MIS18BP1 CST3 ARHGAP11A HES6 NSUN6 FMR1NB CITED1 CNTN4 GINS1 FTL DIAPH3 KIF11 MFSD12 POLR3G SHC2 ATP6AP1 CCDC34 CKAP2 ANKLE1 ITPKB DISP2 DSCC1 PODXL SCLT1 EPHX1 GRK3 GSDME ASAH2B DCXR BMX OLFM1 GAGE12J CRABP2 NDC80 CNTN6 SLK PCLAF CTSZ G2E3 PMAIP1 INTS6L GFRA2 ZNF714 CHEK2 TBC1D2 ECT2 FANCM PROM1 ANKRD18B SYN1 TNFRSF18 CCDC24 MARCHF9 RAMP1 MAD1L1 SLC35F2 LY86 PLAC9 EVA1C ATAD2 EEF1AKMT2 B3GNT8 GRN ANKRD26 PILRA IL31RA GSTP1 TRMT10A LIN9 APOBR MYCN CFI TTK SHISA4 GNG5 USP49 FAM167A SGO2 SELENOM CTSB AADAT CDCA7 MORC3 PYCARD IL17B EREG TMEM37 CFD DTX1 CHAC2 HCST SKP2 TPBGL NFAM1 IFIT3 ALG10B TNFSF12 COL5A1 TREM1 TERT WFDC1 FGR SLC38A1 RAB17 HSPA1B EIF2S3B NRG3 CD2AP ZNF644 SLC38A8 HELLS CHRNA1 ZMYM1 RAB3A GEN1 ATP8A1 GPR17 LCLAT1 NQO1 CYP26A1 CCL18 DPP6 RCL1 TCAP CD36 RSPH9 UGCG ESCO2 ITGA4 PAEP CCNE2 ZNF430 TMEM176A SPI1 NEURL3 CCDC138 ELOVL6 PDZD8 PHLDB3 VSNL1 IKZF5 NDRG1 EGFL7 PHPT1 BRCA2 FAS RIGI ATAD5 CAPG NAA16 KNL1 IFIH1 CERKL TYROBP CKB TLX1 HECTD2 TOM1 MELTF SERPINB7 GAGE1 COL7A1 RSAD2 JUND ZNF485 TP53INP2 FAM180B NEK2 TRPM2 WNT7B SCML1 ABRAXAS1 ARX ALDH1A2 BOC LDB3 TRIP13 TPCN2 FANCB LYPLA1 HMMR RASD1 CHIT1 ATP11C PLEK2 CENPU ITGAX SLC1A5 MT2A CENPI KCNK1 DCBLD1 CEP128 FAM20A LFNG IER5L PRKX SMC4 CEBPB TMEM176B EXOC6 TMEM205 GHR NAT16 MCM10 TCN2 DDX60L SLC6A17 FCN3 MMP28 CCDC15 BORA ZC3H8 TINCR PAK1IP1 DDN FN3K PUS7L DHDH CDK5R2 MEIS3 ALG10 USP37 SERINC2 CCNJ IGSF8 AP1S3 CENPE GPR180 UCHL1 HSD3B7 SGO1 TRIM47 CXCL16 ID3 ERCC6L IGLL5 BCAT1 BUB1 TSPAN10 FCER1G KIF5B ARSG MYBL1 MAD2L1 SOCS1 PCSK2 MFSD2A RFX3 ANO1 PRSS3 STIL BLM PAQR5 C2CD4D CNTLN TAGLN3 APLNR FBXO2 TRIM51 ALOX15B TMPO COX6A2 SPC25 CYGB ZBTB41 SPINK6 TGM2 RIF1 HS3ST2 SYNM GAGE2A WDR43 DRC3 SPOCD1 TIMM23B JMJD1C RUFY2 NUF2 TTYH3 DLK1 ITGA7 CRACR2A FDCSP SLC2A6 CATSPERT PARPBP CENPF CHI3L1 SOD3 AGMAT CAMP TREM2 DEK SIGLEC15 LSP1 HASPIN NCAPH FZD5 ABCD1 SDS USP15 DLGAP5 TAF5 C1QTNF1 ADAMTSL5 MND1 PAM SACS MMP1 HELB DHRS2 CCDC18 DGCR6 PLPP6 TFAM TKTL1 ATOH8 MLC1 HMG20B KCNJ5 C19orf73 STXBP5 TINAGL1 PHLDA3 HLTF TRMT13 PI15 OCIAD2 ZDHHC12 S100A6 GIPC3 C18orf54 LSM11 CST2 UHRF1 ITGB1 LGI3 LRRC4B FCRLA ECM1 IGF2 CXorf65 NUDCD1 RARRES1 KCNQ1 CUL2 PDK1 E2F7 GXYLT1 DDX21 KCNJ13 HAS2 AVPR1A CEP83 SNPH NCALD AK3 RAB3B DDIAS NR6A1 MTFR2 SEPTIN4 REEP6 NUDT18 RLBP1 OLFM2 TEX15 PRSS56 RTKN2 A2M FXYD6 TG F2RL1 TIMP1 TAF1B TRDMT1 RAB20 HSPB8 PLBD1 POLQ NTSR1 ZNF239 CYB561A3 PCGF6 ZC2HC1C MRPL41 THAP12 DIPK1B PCBD2 MESP1 CHUK RENBP DBF4 GNPNAT1 LRPAP1 NAA15 FBP1 IFIT2 OCA2 MTBP PARD6A RGS16 VWA5A DUSP8 HAMP MMP17 ALDH3B1 OLFML3 WBP2 PEX11G KLK1 IFIT1 BEAN1 LUZP4 KRT27 BRIP1 C19orf81 CCNA2

Column: 41598_2018_31170_MOESM3_ESM.xlsx-DEGs-TCGA-Ensembl_ID
Caption: Supplementary table 2
Genes (618): WNT7B PI15 TNFSF12 NRP1 MGMT FZD5 CHIT1 SLC2A6 KIF14 HECTD2 SYN1 ZBTB41 NICOL1 SLC37A2 EMILIN2 ITGAX SLC1A5 SEPTIN4 GSTP1 CTSZ SLC35F2 OTUD6B C3orf18 TCN2 CFI IKZF5 LRFN3 DISP2 ESM1 VWA5A PAM POLE2 MAPK8IP2 TBC1D2 EXO1 SH3TC1 MMP1 CCDC34 NECTIN3 LTBP1 LY86 BUB1 ARSG LCOR C19orf81 DTX1 TLX1 IFIT3 TRIM51 MYBL1 POLQ RHBDD2 MAD1L1 MCM10 C2CD4D SLC15A3 FNDC4 MAD2L1 CHI3L1 ALOX15B KIAA1586 MAP1LC3A BRCA2 CAMP MLC1 SLC46A3 GHR TMEM205 GADD45G SGO2 VSNL1 ZC3H8 AQP3 MMP28 EXOC6 ATP8A1 SLC38A8 G2E3 PRAM1 CITED1 PEAK3 SYNM AADAT SLC7A4 ADAMTSL5 TIMM23B ID3 CIP2A CST2 HSD3B7 NAA15 SLC1A4 ZC3H12C ASB11 JAK2 SACS MMP17 DCBLD2 TRMT10A IL17B S100A6 ZNF714 RAB11FIP4 BCAT1 CCNO CCNE2 CXorf65 SPOCD1 LUZP4 RAB20 C19orf73 ALDH3B1 GCHFR JMJD1C BLM TANGO2 CCDC18 OLFM2 KIF5B CHEK1 DNA2 AK3 RUFY2 MAP6 GIPC3 RAB3B PRSS3 NAA16 TNNI3 TIMP1 CSTB PAQR5 MESP1 BRIP1 ZNF644 LSM11 DHRS3 RAB17 TPCN2 DCXR TAGLN3 PODXL INTS6L PTGDS PEX11G HELB ESCO2 UHRF2 CDCA7 CSPP1 C18orf54 THAP12 CACNA1H PCBD2 GJC3 SSR4 PILRA GRN NMRK2 SIGLEC15 SDS FANCM PPAT MELK CTSD CFD KCNK2 SLC6A12 RFC3 LRRC40 TMEM176B DGKH SLK ITPKB NQO1 MAG SPINK6 STIL KIAA1958 PLAC9 MND1 ADTRP PRKX KCNQ5 SKA3 FNDC10 PUS7L TINAGL1 CHORDC1 TNFRSF18 SNPH XRCC2 GSN KIF11 NOC3L NEIL3 CEP55 OSGIN1 HCST N4BP2 ZMYM1 CENPE SOD3 CEP128 ABHD4 TG TAF4B TYROBP EPHX1 PHPT1 MRPL41 KIF15 SERINC2 GPC3 ITGB1 DIAPH3 MTFR2 ATOH8 RARRES1 NEURL3 KIF20B COX6A2 SRPK1 CYGB SKP2 RASD1 ATF1 NNMT APOBR SOCS1 EGFL7 RCL1 RTKN2 UGCG KCNJ5 CD2AP HMMR TEX15 EREG SERPINA1 SHISA4 TRDMT1 PARD6A KCNIP3 AGAP3 CENPK SPON2 CDC25C MCM8 KITLG CYB561A3 CST3 ARX ZNF107 HS3ST2 PMAIP1 CEP85L RAD51AP1 GPX1 DCT PYCARD ANKLE1 GAGE1 ATP11C CNTLN CCDC15 BORA NAT16 CEBPB DDX60L ABRAXAS1 AVPR1A CCDC24 NEK2 FGR IFIT2 GAS6 KRT27 COL7A1 GPR180 NFAM1 MAPK8 CFH NUDT18 FAM20C SMC4 CCNJ A2M CCN2 GEN1 CKB TAF1B CENPU TFAM STEAP1 DDX60 DNMT3B CCDC138 OLFM1 ZDHHC12 IL31RA HAUS6 SCARB1 TEKTIP1 PRKCZ CEP76 BOC ZNF239 USP15 TOM1 HAS2 PLPP6 G6PD VMO1 LTN1 APLNR CTSB TNNI2 CYP7B1 KCNK1 CYP26A1 ECM1 PTCRA MATK ZNF485 NCAPH CDK5 GFRA2 PAK1IP1 DEK USP49 DHDH MTF2 LRRC4B CEBPA RAMP1 PARPBP USP45 GSDME RSPH9 SFR1 KCNAB2 C1QTNF1 TINCR EVA1C WFDC1 SPI1 KCNMB4 GAGE2A DEPDC1 MARCHF2 ARHGAP11A CCP110 PCDH7 RSAD2 ITGA4 RIF1 TBC1D31 IGF2 IER5L NPR1 ALKBH8 TKTL1 SHC2 ANO1 OCIAD2 LRPAP1 LDB3 NUF2 DBF4 CXCL16 WBP2 HMOX1 CEP135 ZC2HC1C JUND SUV39H2 ATP6AP1 ALDH3B2 L2HGDH LIN9 LFNG HLTF CENPF FDCSP XG MARCHF9 TRMT13 SMC2 HSPB8 DLGAP5 TMPO DDN MRC2 FCRLA FAM20A CKAP2 KIF18A CDK5R2 PCGF6 NCALD PLGRKT ANPEP ALDH1A2 LCLAT1 DRC3 FAM180B IGSF8 AGPAT2 UPK1A PROM1 KIF1A FCER1G TRPM2 NSUN6 PLBD1 PDK1 REEP6 MT2A TCAP PHLDA3 EYA2 FAM167A DPP7 MTAP SLC6A17 HES6 CERKL TMEM176A NDRG1 CADM3 MIA FAM111B BARD1 ITGA11 DGCR6 KLK1 CENPI CARD19 CUL2 AGMAT COL5A1 PPEF1 FBP1 SPP1 ALG10B WDR43 AQP1 HDIP1 IFIH1 NDC80 PCSK2 RENBP DPP6 STXBP5 TSPAN10 SCML1 CEP83 RFX3 CHAC2 ALG10 FMR1NB FBXO2 TAF5 NRIP1 CCN3 FN3K ORC6 CDK1 DCBLD1 BMX LGI3 MTBP DSCC1 NTSR1 TMEM37 COX4I2 CHUK UPP1 ASAH2B PHLDB3 TP53INP2 AP1S2 MEIS3 MORC3 GINS1 F2RL1 SCLT1 TTYH3 DNAJA4 UHRF1 CNTN4 FST ATAD5 FAS ARL5B BEAN1 MGAT5B GPR17 MAGI3 DLK1 ELOVL6 PTPRH ATAD2 SLC38A1 DHRS2 GAGE12J NR6A1 FABP3 RGS16 MYCN CFAP61 CCNA2 TERT SERPINB7 MFSD12 TRIP13 RAB3A ABCD1 ZNF566 HERC6 BBLN HELLS AP1S3 ADM ZNF575 HAMP PAEP SASS6 PLK4 CNTN6 PUM3 TRIM47 DDX21 FCN3 FANCB PSCA POLR3G SELENOM TTK TREM1 E2F7 LRRC75A TPBGL MLLT3 RNF138 ITGA7 CAPG CDC14A DDIAS FAM76B PRSS56 PIGZ ERCC6L B3GALT1 PLEK2 IGLL5 GNPNAT1 ECT2 GNG5 GRK3 GXYLT1 OLFML3 ANKRD18B ZDHHC2 KCNJ13 NCAPG DEPDC1B ASPM S100A2 LYPLA1 SGO1 SCUBE2 MFSD2A NUDCD1 PALS2 KNL1 CLSPN PDZD8 FXYD6 NRG3 HOXD13 UNC13D CRACR2A LMF1 MIS18BP1 HMGA2 SHISA2 HMG20B CA11 HTR2B MBNL3 HASPIN DIPK1B B3GNT8 MELTF USP37 CHEK2 FTL CHRNA1 NET1 IPMK CD36 TGM2 LSP1 LRRCC1 IFIT1 ANKRD26 ARID5A CRABP2 WIPI1 PCYT2 RIGI CTSA ZNF680 UCHL1 TREM2 RLBP1

Column: 41598_2018_31170_MOESM3_ESM.xlsx-DEGs-Metabolic_enzymes-TCGA-Gene
Caption: Supplementary table 2
Genes (100): KCNQ1 EPHX1 CHRNA1 GBA1 NQO1 GSTP1 KCNJ5 SLC1A4 NUDT18 SLC35F2 CA11 CYP7B1 ABHD4 HAS2 SDS COX6A2 PCBD2 HS3ST2 DHRS3 KCNMB4 KCNJ13 CERKL IPMK B3GNT8 UPP1 TRPM2 ALG10 CHI3L1 NNMT MGAT5B SLC6A12 SLC27A3 AGPAT2 DCT ALDH3B2 DGKH SLC15A3 ALOX15B PCYT2 TKTL1 ELOVL6 LYPLA1 OCA2 ATP6AP1 SLC37A2 ALDH3B1 PIGZ CHIT1 CYP26A1 UGCG FN3K GPX1 CACNA1H MTAP AQP3 SLC46A3 KCNQ5 HMOX1 ITPKB GNPNAT1 KCNAB2 KCNK1 DHDH ASAH2B NPR1 AK3 DHRS2 B3GALT1 SOD3 PPAT BCAT1 ALG10B ATP11C TTYH3 AQP1 L2HGDH PAM KCNK2 SLC7A4 AADAT CKB ALDH1A2 AGMAT ARSG ATP8A1 PTGDS SLC6A17 FBP1 SLC2A6 SLC1A5 TPCN2 TCN2 COX4I2 HSD3B7 SLC38A1 SLC67A1 ABCD1 DCXR RENBP G6PD

Column: 41598_2018_31170_MOESM3_ESM.xlsx-DEGs-Metabolic_enzymes-TCGA-Ensembl_ID
Caption: Supplementary table 2
Genes (95): ALG10B ATP11C CKB MGAT5B SLC38A1 EPHX1 SLC6A17 L2HGDH CACNA1H TCN2 ALDH3B1 ITPKB CERKL ABCD1 ASAH2B PCYT2 DHRS3 G6PD DHDH KCNJ13 ATP6AP1 CYP7B1 KCNJ5 CA11 TRPM2 NNMT CHRNA1 ALDH3B2 SLC2A6 KCNMB4 IPMK GPX1 RENBP ALOX15B SLC46A3 NQO1 SOD3 HSD3B7 DCXR AGMAT PTGDS DGKH DHRS2 SLC1A4 CYP26A1 COX4I2 NUDT18 SLC35F2 SLC15A3 SDS HMOX1 ELOVL6 PAM AK3 LYPLA1 PIGZ B3GNT8 AQP3 ATP8A1 SLC6A12 KCNK1 HAS2 NPR1 COX6A2 PCBD2 ALDH1A2 ALG10 DCT GSTP1 ABHD4 GNPNAT1 MTAP SLC1A5 HS3ST2 AADAT BCAT1 AQP1 SLC7A4 UGCG TTYH3 FN3K B3GALT1 AGPAT2 KCNQ5 KCNAB2 UPP1 FBP1 TPCN2 CHI3L1 CHIT1 PPAT KCNK2 ARSG TKTL1 SLC37A2
